Gene lists read by software from the paper's tables and supplementary files (Rummagene). Names were converted to human gene symbols, whatever the organism studied; row order is not kept.

Genes (72): RPL32 PTPRF EML4 TRPV4 RPS13 DECR1 SRP14 RPS15 HNRNPC MRPL16 IVL MELTF NSUN5 SLC25A12 CEACAM1 SLC25A1 NDUFB9 ECHS1 UGP2 PLCD3 SFPQ NDUFS1 LEMD2 IGF1R GPX1 ALDOC CKAP4 RPL9 PCCB AIMP2 GSN HSPB1 LCN2 SUN2 P4HA1 S100A6 OCLN IARS2 HNRNPM PTPRK PRSS8 PSPC1 COPG2 DHRS9 NSFL1C ALDH5A1 THEM6 NONO SLC26A2 S100P CAPNS1 MAP2K2 PAPSS1 RPL7L1 KCNN4 TPD52 RASA1 NDUFA9 ECH1 IDH2 SLC27A1 ACADM GTF2I DSC2 LPGAT1 PEX16 TPP1 CTSD RPS9 NDUFV1 ERP44 ST14
Column: elife-100490-fig3-data1.xlsx-Sheet2-Numerical_data_for_Figure_3A_-_for_the_original_and_analyzed_mass_spectrometry_data_D_OC_A_ND; elife-100490-fig3-data1.xlsx-Sheet2-Unnamed_14; elife-100490-fig3-data1.xlsx-Sheet3-Gene_names

Genes (15): TRPV4 S100P HNRNPC RPL7L1 CKAP4 IVL MELTF PRSS8 GSN IDH2 COPG2 MRPL16 CEACAM1 HNRNPM EML4
Column: elife-100490-fig3-data7.pdf-0-Gene_names

Genes (9): DCXR ACAA2 AK3 ECH1 SCEL ALDH7A1 UQCRC1 TRAP1 SSBP1
Column: elife-100490-fig3-data8.pdf-0-Gene

Genes (9): ACAA2 CNNM3 SLC27A4 MST1R LETM1 PCCB CEACAM5 ATP2B4 PTPRF
Column: elife-100490-fig3-data8.pdf-0-Gene_2

Genes (12): SDHA S100A8 SOD2 CS CYB5R1 HSD17B10 EPHX1 COX5A NDUFV1 GRHPR S100A9 S100A14
Column: elife-100490-fig3-data8.pdf-1-NDUFB6

Genes (11): SPINT1 ITGA5 NIPSNAP1 ITGAV NECTIN4 PTPRK ST14 ALCAM ROBO1 GOT2 ECHS1
Column: elife-100490-fig3-data8.pdf-1-CD70

Paper: PMC12011371
